Paper: PMC12663926 (part 8 of 8)
Gene lists read by software from the paper's tables and supplementary files (Rummagene). Names were converted to human gene symbols, whatever the organism studied; row order is not kept.

Column: NIHMS2135134-supplement-supplemental_dataset_1.xlsx-Dataset_S1-Unnamed_27; NIHMS2135134-supplement-supplemental_dataset_1.xlsx-Dataset_S1-Unnamed_34
Genes (403): ABCA13, ABCC11, ABCG2, ABI3BP, ADAMTS10, ADAMTS14, ADAMTS15, ADAMTS4, ADCY8, ADGRG1, ADRB2, AGR2, AGR3, AHRR, AK4, ALDH3B2, ALDOC, ALPL, AMZ1, ANK1, ANKRD29, AP1M2, APOD, APOE, ARFGEF3, ARHGAP28, ARHGAP40, ARHGEF16, ARMC9, ARVCF, ATAD3C, AZGP1, BGN, BHLHE40, BNIPL, BSPRY, BST2, C3, C5AR2, CA8, CA9, CACNA1D, CACNA1H, CAMSAP3, CAVIN4, CBFA2T3, CBLC, CCDC68, CCIN, CCN3, CCN4, CCNO, CD22, CD24, CDA, CDC42BPG, CDH1, CDH3, CDKN2B, CELSR1, CHRD, CHST1, CILP2, CLDN1, CLDN3, CLDN4, CLDN7, COL11A1, COL1A1, COL1A2, COL4A1, COL5A1, COLEC12, COXFA4L2, CPAMD8, CRISPLD1, CRLF1, CST1, CTHRC1, CX3CL1, CXCL16, CYP1B1, CYP2S1, CYP4X1, DACT1, DEGS2, DENND3, DIO2, DLL4, DNAH5, DOK7, DSC2, DSP, EEF1A2, EFHD1, EFNA1, EFR3B, EGR3, EHF, ELAPOR1, ELF3, ELF5, ELOVL7, ENOX1, EPCAM, EPN3, EPPK1, ERBB3, ERBB4, EREG, ERRFI1, ESM1, ESPN, ESR1, ESRP1, ESRP2, EVPL, EXTL1, F11R, FAM13C, FAM167A, FAM43A, FGB, FGD4, FGFR2, FGG, FGL2, FIBCD1, FN1, FOXA1, FOXQ1, FOXS1, FRMPD4, FSTL4, FZD8, GABRB1, GAL, GALNT9, GATA3, GDF5, GFPT2, GGT5, GGT6, GHR, GK, GPR68, GPRC5C, GREB1, GRHL2, GRIK3, HAPLN1, HAS2, HBEGF, HECW1, HEYL, HID1, HIPK2, HIVEP3, HLA-DMB, HMCN1, HOOK1, HOXA4, HOXC10, HOXC13, HTR7, HTRA3, IFI27, IFI44L, IFI6, IFITM1, IGFBP3, IGFBP5, IL6, INAVA, INHBB, IQANK1, IRX3, IRX5, ISLR, ITGB4, KCNC3, KCNC4, KCNE4, KCNF1, KCNG1, KCNJ2, KCNN4, KCTD15, KIAA1755, KIF26B, KISS1, KRT15, KRT18, KRT19, KRT7, KRT8, KRT81, KYNU, LACC1, LAMA3, LAMC2, LAMC3, LARGE2, LBP, LCNL1, LDHD, LEP, LIN28A, LLGL2, LMTK3, LOX, LOXL1, LRATD2, MAL2, MAPT, MARVELD3, MFAP5, MGP, MMRN2, MPP7, MPZL2, MPZL3, MST1R, MT1M, MUC1, MX1, MX2, MYEOV, MYH14, MYO5C, MYOCD, MYPN, NCKAP5, NECTIN4, NFIL3, NLRP2, NOTCH3, NPR3, NPTX1, NR3C2, NR4A2, NR4A3, NTN4, NUP210, NXPH3, OAS2, OLFML2A, OSGIN1, OTOGL, OTULINL, P2RY6, P4HA1, P4HA2, P4HA3, PACSIN1, PADI3, PCDH1, PCDHGC5, PDK4, PDZD2, PGCKA1, PGR, PI16, PKDCC, PKP2, PKP3, PLA2G4A, PLCH2, PLOD2, PLXDC2, PMEPA1, POSTN, PPFIA3, PPFIA4, PPP1R13L, PPP1R14C, PPP1R1B, PRAME, PRKG2, PRLR, PROM2, PRR5L, PRSS22, PRSS8, PTGER3, PTPRB, PTPRQ, PTX3, PXYLP1, RAB17, RAB25, RAPGEF3, RASGEF1C, RASGRP3, RASL11A, RASSF2, REEP6, RERG, RGL1, RGS5, RGS7, RHOV, RHPN1, RNF122, RNF150, RRAD, SACK1H, SAXO4, SBSN, SCN3A, SCNN1A, SCUBE3, SCX, SECTM1, SERPINA1, SERPINA6, SERPINB2, SERPINE1, SERPINE2, SFN, SHROOM2, SIDT1, SLC16A6, SLC22A23, SLC35F1, SLC37A2, SLC6A15, SLC7A11, SLC7A2, SLC9A2, SLC9A3, SLC9A9, SLITRK6, SOCS1, SORCS2, SPDEF, SPINT1, SPINT2, SPOCK1, SPTBN2, SRCIN1, SRGAP3, ST14, ST8SIA1, ST8SIA5, STC2, SULF1, SVEP1, SYNPO, SYT12, SYT8, SYTL1, SYTL5, TACSTD2, TAGLN3, TBC1D8, TC2N, TENM3, TFAP2A, TFAP2C, TFF3, TGFA, THBD, THBS2, TIE1, TIMP3, TIPARP, TJP3, TLE2, TMC6, TMC7, TMCO4, TMEM119, TMEM184A, TMPRSS13, TNFRSF11B, TNFRSF1B, TNFSF10, TNFSF15, TNFSF4, TNS4, TNXB, TOX, TPD52, TRIL, TRPS1, TRPV6, TSKU, TSLP, TSPAN13, TSPAN15, TSPAN2, TYMP, UNC13D, USP43, VAV3, VCAM1, VIPR1, VWCE, WNT16, WT1, YBX2, ZNF704
